Paper: PMC7345834
Gene lists read by software from the paper's tables and supplementary files (Rummagene). Names were converted to human gene symbols, whatever the organism studied; row order is not kept.

Column: ijerph-17-04458.nxml--Variable
Caption: Significant correlations were observed between APACHE II and several neuromarkers (**Table 6**)  Correlations between APACHE II and the studied biomarkers 1CRPNGALNSES100BMMP-9TIMP-1
Genes (6): MMP9, CRP, S100B, LCN2, ENO2, TIMP1
